Paper: PMC8378228
Gene lists read by software from the paper's tables and supplementary files (Rummagene). Names were converted to human gene symbols, whatever the organism studied; row order is not kept.

Column: Table_2.xlsx-immune-Unnamed_2
Caption: “gsva” package in R. The genes related to immune cell infiltration are provided in **Supplementary Table S2**  Click here for additional data file
Genes (28): B2M, BACH2, BTLA, CCL16, CCL17, CCL5, CD1A, CD2, CD4, CD40, CD83, CD8A, CLEC4C, CMA1, CXCL10, DDX4, EVI2B, GPR146, HLA-E, IDO1, IFNG, IL12RB2, ITM2C, KLRC1, PDCD1, PMCH, PRF1, VSIR

Column: Table_2.xlsx-immune-Unnamed_3
Caption: “gsva” package in R. The genes related to immune cell infiltration are provided in **Supplementary Table S2**  Click here for additional data file
Genes (26): BANK1, CCL22, CD19, CD1E, CD226, CD274, CD38, CD58, CD68, CXCL13, CXCR3, GZMA, HLA-A, HSD17B11, IFIT1, KLRF1, LAG3, LAIR2, LAMP3, MS4A2, PLAT, SELP, TBX21, TMPRSS6, TPO, VSIR

Column: Table_2.xlsx-immune-Unnamed_4
Caption: “gsva” package in R. The genes related to immune cell infiltration are provided in **Supplementary Table S2**  Click here for additional data file
Genes (23): AHR, BLK, CCL1, CCND1, CD160, CD209, CD27, CD70, CD8B, CLEC5A, CTLA4, CTSC, CXCR5, GZMB, HLA-C, IFIT2, KDM6B, LGALS9, SMAD2, TAP1, TGFBR2, THEMIS2, TPSAB1

Column: Table_2.xlsx-immune-Unnamed_5
Caption: “gsva” package in R. The genes related to immune cell infiltration are provided in **Supplementary Table S2**  Click here for additional data file
Genes (18): BTLA, CCL13, CD244, CD28, CXCL10, CXCL2, CXCR6, CYBB, GLYR1, ICOSLG, IFIT3, IL3RA, LAPTM4B, LGMN, MEGF9, PDCD1LG2, STAT4, TNFRSF9

Column: Table_2.xlsx-immune-Unnamed_6
Caption: “gsva” package in R. The genes related to immune cell infiltration are provided in **Supplementary Table S2**  Click here for additional data file
Genes (16): CCL14, CD274, CD38, CD40LG, CD79A, CXCL13, FUCA1, GATA3, HLA-DQB1, ICOS, IRF7, MNDA, NECTIN3, PLAUR, SLAMF1, TFRC

Column: Table_2.xlsx-immune-Unnamed_7
Caption: “gsva” package in R. The genes related to immune cell infiltration are provided in **Supplementary Table S2**  Click here for additional data file
Genes (17): AIM2, CD79B, CD80, CTLA4, CXCL9, F5, GPNMB, HLA-DQB2, ICOS, IL12RB2, IL26, IRF8, ISG20, NLRP12, RNF145, TGFBR3, TNFSF14

Column: Table_2.xlsx-immune-Unnamed_8
Caption: “gsva” package in R. The genes related to immune cell infiltration are provided in **Supplementary Table S2**  Click here for additional data file
Genes (16): FCRL1, GNLY, HAVCR2, HLA-DQA2, HS3ST2, IL11RA, LILRA4, LTA, MMP7, MX1, NETO2, PADI4, PDCD1LG2, SLAMF1, TIGIT, TNFSF15

Column: Table_2.xlsx-immune-Unnamed_9
Caption: “gsva” package in R. The genes related to immune cell infiltration are provided in **Supplementary Table S2**  Click here for additional data file
Genes (16): ADAT2, CCL11, CSF2, FCRL3, GZMB, HLA-DQA1, ICAM1, KLRD1, LAG3, LGMN, MX2, PHEX, SELL, TIGIT, TNFRSF18, TNFSF18

Column: Table_2.xlsx-immune-Unnamed_10
Caption: “gsva” package in R. The genes related to immune cell infiltration are provided in **Supplementary Table S2**  Click here for additional data file
Genes (15): CD70, CHST2, HLA-A, HVCN1, IFNG, IL4I1, IRF4, LAIR1, MMP9, MX2, PLD4, RSAD2, TNFRSF25, TNFSF4, TRANK1

Column: Table_2.xlsx-immune-Unnamed_11
Caption: “gsva” package in R. The genes related to immune cell infiltration are provided in **Supplementary Table S2**  Click here for additional data file
Genes (14): CTLA4, CXCL9, HLA-DMA, IL12A, IL33, PRKCQ, PTCRA, RALGPS2, TIGIT, TM4SF19, TNFRSF4, TNFSF10, TNFSF8, TNFSF9

Column: Table_2.xlsx-immune-Unnamed_12
Caption: “gsva” package in R. The genes related to immune cell infiltration are provided in **Supplementary Table S2**  Click here for additional data file
Genes (9): ANXA1, CXCL12, FCRL5, HLA-DOB, ICOSLG, IL12B, NFE2L3, TNFRSF8, TNFSF9

Column: Table_2.xlsx-immune-Unnamed_13
Caption: “gsva” package in R. The genes related to immune cell infiltration are provided in **Supplementary Table S2**  Click here for additional data file
Genes (8): CXCL10, HLA-DRB1, IRF1, KIR3DL1, LIMA1, SIRPG, TLR2, TNFRSF9

Column: Table_2.xlsx-immune-Unnamed_14
Caption: “gsva” package in R. The genes related to immune cell infiltration are provided in **Supplementary Table S2**  Click here for additional data file
Genes (8): BMPER, CD86, HFE, IL1R2, LPXN, PLA2G2D, PRF1, TNFSF14

Column: Table_2.xlsx-immune-Unnamed_15
Caption: “gsva” package in R. The genes related to immune cell infiltration are provided in **Supplementary Table S2**  Click here for additional data file
Genes (7): BMP8A, HLA-B, ICOS, IL2RG, ITGA2, PDCD1, STAT1

Column: Table_2.xlsx-immune-Unnamed_16
Caption: “gsva” package in R. The genes related to immune cell infiltration are provided in **Supplementary Table S2**  Click here for additional data file
Genes (7): CCL5, CXCL11, HLA-DRB5, HSDL2, LAIR1, MX1, TBX21

Column: Table_2.xlsx-immune-Unnamed_17
Caption: “gsva” package in R. The genes related to immune cell infiltration are provided in **Supplementary Table S2**  Click here for additional data file
Genes (6): HLA-DOA, HMOX1, HTATIP2, IL21R, LCK, TNFRSF8

Column: Table_2.xlsx-immune-Unnamed_18
Caption: “gsva” package in R. The genes related to immune cell infiltration are provided in **Supplementary Table S2**  Click here for additional data file
Genes (6): CD276, FKBP1A, HLA-DPB1, IL17B, TNFSF15, TRAF3IP3

Column: Table_2.xlsx-immune-Unnamed_19
Caption: “gsva” package in R. The genes related to immune cell infiltration are provided in **Supplementary Table S2**  Click here for additional data file
Genes (6): CD86, HLA-DRA, TIGIT, TIRAP, TNFRSF14, TNFRSF9

Column: Table_2.xlsx-immune-Unnamed_20
Caption: “gsva” package in R. The genes related to immune cell infiltration are provided in **Supplementary Table S2**  Click here for additional data file
Genes (5): CCR8, IDO2, IL33, ILF2, MAL

Column: Table_2.xlsx-immune-Unnamed_21
Caption: “gsva” package in R. The genes related to immune cell infiltration are provided in **Supplementary Table S2**  Click here for additional data file
Genes (5): CD276, CX3CR1, LILRB1, LTA, PTGES

Column: Table_2.xlsx-immune-Unnamed_22
Caption: “gsva” package in R. The genes related to immune cell infiltration are provided in **Supplementary Table S2**  Click here for additional data file
Genes (6): CCR8, CD40, DOK2, HLA-F, SLC35F2, TNFRSF12A

Column: Table_2.xlsx-immune-Unnamed_23
Caption: “gsva” package in R. The genes related to immune cell infiltration are provided in **Supplementary Table S2**  Click here for additional data file
Genes (6): CD6, HLA-G, IL21R, SCARB1, TNFRSF4, TNFSF12

Column: Table_2.xlsx-immune-Unnamed_24
Caption: “gsva” package in R. The genes related to immune cell infiltration are provided in **Supplementary Table S2**  Click here for additional data file
Genes (6): AHCYL1, CD14, CSF3, HLA-DMB, PAG1, TNFSF14

Column: Table_2.xlsx-immune-Unnamed_25
Caption: “gsva” package in R. The genes related to immune cell infiltration are provided in **Supplementary Table S2**  Click here for additional data file
Genes (6): BLNK, HHLA2, HLA-DPA1, LAX1, SOCS2, TNFSF4

Column: Table_2.xlsx-immune-Unnamed_26
Caption: “gsva” package in R. The genes related to immune cell infiltration are provided in **Supplementary Table S2**  Click here for additional data file
Genes (5): BMP3, CD244, ETV7, IFIT3, PLEK

Column: Table_2.xlsx-immune-Unnamed_27
Caption: “gsva” package in R. The genes related to immune cell infiltration are provided in **Supplementary Table S2**  Click here for additional data file
Genes (5): BCL2L1, CD274, CX3CL1, PIK3CD, RETNLB

Column: Table_2.xlsx-immune-Unnamed_28
Caption: “gsva” package in R. The genes related to immune cell infiltration are provided in **Supplementary Table S2**  Click here for additional data file
Genes (5): BMP5, HAVCR2, IFIT2, RRAGB, SLAMF1

Column: Table_2.xlsx-immune-Unnamed_29
Caption: “gsva” package in R. The genes related to immune cell infiltration are provided in **Supplementary Table S2**  Click here for additional data file
Genes (5): ACSL4, CD27, CXCR2, ISG15, XCL1

Column: Table_2.xlsx-immune-Unnamed_30
Caption: “gsva” package in R. The genes related to immune cell infiltration are provided in **Supplementary Table S2**  Click here for additional data file
Genes (5): BTLA, CHRNA6, GPR171, OAS2, TNFRSF10D

Column: Table_2.xlsx-immune-Unnamed_31
Caption: “gsva” package in R. The genes related to immune cell infiltration are provided in **Supplementary Table S2**  Click here for additional data file
Genes (5): BATF, BMP2, LGALS9, REL, XCL2

Column: Table_2.xlsx-immune-Unnamed_32
Caption: “gsva” package in R. The genes related to immune cell infiltration are provided in **Supplementary Table S2**  Click here for additional data file
Genes (5): CXCL14, LAX1, OAS3, TBX21, TMIGD2

Column: Table_2.xlsx-immune-Unnamed_33
Caption: “gsva” package in R. The genes related to immune cell infiltration are provided in **Supplementary Table S2**  Click here for additional data file
Genes (5): ADPRH, CCL28, CD2, CD28, CD44

Column: Table_2.xlsx-immune-Unnamed_34
Caption: “gsva” package in R. The genes related to immune cell infiltration are provided in **Supplementary Table S2**  Click here for additional data file
Genes (5): CD48, CD53, CXCL3, PPARG, TNFRSF4

Column: Table_2.xlsx-immune-Unnamed_35
Caption: “gsva” package in R. The genes related to immune cell infiltration are provided in **Supplementary Table S2**  Click here for additional data file
Genes (5): ANKRD10, BMP6, BST2, KLHL6, TNFRSF25

Column: Table_2.xlsx-immune-Unnamed_36
Caption: “gsva” package in R. The genes related to immune cell infiltration are provided in **Supplementary Table S2**  Click here for additional data file
Genes (5): CCL21, CD274, CD40LG, OAS1, SLAMF6

Column: Table_2.xlsx-immune-Unnamed_37
Caption: “gsva” package in R. The genes related to immune cell infiltration are provided in **Supplementary Table S2**  Click here for additional data file
Genes (5): ADORA2A, CASP1, CD40, CXCL9, NOX1

Column: Table_2.xlsx-immune-Unnamed_38
Caption: “gsva” package in R. The genes related to immune cell infiltration are provided in **Supplementary Table S2**  Click here for additional data file
Genes (5): CCL23, LY75, PLA2G2A, SIT1, VTCN1

Column: Table_2.xlsx-immune-Unnamed_39
Caption: “gsva” package in R. The genes related to immune cell infiltration are provided in **Supplementary Table S2**  Click here for additional data file
Genes (5): CD160, IFIT1, IL6, NPTN, TNFRSF4

Column: Table_2.xlsx-immune-Unnamed_40
Caption: “gsva” package in R. The genes related to immune cell infiltration are provided in **Supplementary Table S2**  Click here for additional data file
Genes (5): CD44, CD79A, IFITM3, SSTR3, TNFRSF18

Column: Table_2.xlsx-immune-Unnamed_41
Caption: “gsva” package in R. The genes related to immune cell infiltration are provided in **Supplementary Table S2**  Click here for additional data file
Genes (5): CD247, GRSF1, IL17RD, IL1RN, TNFSF18

Column: Table_1.xlsx-1_info_driver-Ferroptosis_related_genes_FRGs_were_identified_with_the_following_criteria_driver_of_ferroptosis
Caption: the following criteria: driver, suppressor, and marker of ferroptosis. We provided the list in **Supplementary Table S1**  Click here for additional data file
Genes (104): ABCC1, ACO1, ACSF2, ACSL4, ACVR1B, ALOX12, ALOX12B, ALOX15, ALOX15B, ALOX5, ALOXE3, ANO6, ATF3, ATG13, ATG16L1, ATG3, ATG4D, ATG5, ATG7, ATM, ATP5MC3, BACH1, BAP1, BECN1, BID, CARS1, CDKN2A, CDO1, CHAC1, CS, CYBB, DNAJB6, DPP4, DUOX1, DUOX2, EGFR, EGLN2, ELAVL1, EMC2, EPAS1, FBXW7, FLT3, G6PD, GABARAPL1, GABARAPL2, GLS2, GOT1, HIF1A, HILPDA, HMGB1, HMOX1, HRAS, IDH1, IFNG, IREB2, KEAP1, KRAS, LONP1, LPCAT3, LPIN1, MAP1LC3A, MAPK1, MAPK14, MAPK3, MAPK8, MAPK9, MIOX, MTDH, MYB, NCOA4, NOX1, NOX3, NOX4, NOX5, NRAS, PANX1, PEBP1, PGD, PHKG2, PIK3CA, PRKAA1, PRKAA2, RPL8, SAT1, SCP2, SIRT1, SLC1A5, SLC38A1, SNX4, SOCS1, TF, TFR2, TFRC, TGFBR1, TLR4, TNFAIP3, TP53, ULK1, ULK2, VDAC2, WIPI1, WIPI2, YY1AP1, ZEB1

Column: Table_1.xlsx-1_info_driver-Unnamed_2
Caption: the following criteria: driver, suppressor, and marker of ferroptosis. We provided the list in **Supplementary Table S1**  Click here for additional data file
Genes (105): ABCC1, ACO1, ACSF2, ACSL4, ACVR1B, ALOX12, ALOX12B, ALOX15, ALOX15B, ALOX5, ALOXE3, ANO6, ATF3, ATG13, ATG16L1, ATG3, ATG4D, ATG5, ATG7, ATM, ATP5MC3, BACH1, BAP1, BECN1, BID, CARS1, CDKN2A, CDO1, CHAC1, CS, CYBB, DNAJB6, DPP4, DUOX1, DUOX2, EGFR, EGLN2, ELAVL1, EMC2, EPAS1, FBXW7, FLT3, G6PD, GABARAPL1, GABARAPL2, GLS2, GOT1, HIF1A, HILPDA, HMGB1, HMOX1, HRAS, IDH1, IFNG, IREB2, KEAP1, KRAS, LONP1, LPCAT3, LPIN1, MAP1LC3A, MAPK1, MAPK14, MAPK3, MAPK8, MAPK9, MIOX, MTDH, MYB, NCOA4, NOX1, NOX3, NOX4, NOX5, NRAS, PANX1, PEBP1, PGD, PHKG2, PIK3CA, PRKAA1, PRKAA2, RPL8, SAT1, SCP2, SIRT1, SLC1A5, SLC38A1, SNX4, SOCS1, TAFAZZIN, TF, TFR2, TFRC, TGFBR1, TLR4, TNFAIP3, TP53, ULK1, ULK2, VDAC2, WIPI1, WIPI2, YY1AP1, ZEB1

Column: Table_1.xlsx-1_info_marker-Ferroptosis_related_genes_FRGs_were_identified_with_the_following_criteria_marker_of_ferroptosis
Caption: the following criteria: driver, suppressor, and marker of ferroptosis. We provided the list in **Supplementary Table S1**  Click here for additional data file
Genes (104): ACSF2, AGPAT3, ALB, ALOX12, ALOX15, ALOX5, ANGPTL7, ARRDC3, ASNS, ATF3, ATF4, ATP5MC3, ATP6V1G2, AURKA, BNIP3, CAPG, CBS, CEBPG, CHAC1, CXCL2, DDIT3, DDIT4, DRD4, DRD5, DUSP1, EIF2AK4, EIF2S1, ELAVL1, FTH1, FTL, GABPB1, GDF15, GPT2, GPX2, GPX4, HAMP, HAVCR1, HBA1, HERPUD1, HIC1, HMGB1, HMOX1, HNF4A, HSD17B11, HSPB1, IL33, IL6, IREB2, JDP2, KLHL24, LURAP1L, MAFG, MAP3K5, MAPK14, MT3, NCF2, NFE2L2, NGB, NNMT, NOS2, OXSR1, PCK2, PLIN4, PRDX1, PSAT1, PTGS2, RELA, RGS4, RIPK1, RPL8, RRM2, SELENOS, SESN2, SETD1B, SLC1A4, SLC2A1, SLC2A12, SLC2A14, SLC2A3, SLC2A6, SLC2A8, SLC3A2, SLC40A1, SLC7A11, SLC7A5, SP1, SRXN1, STEAP3, STMN1, TF, TFAP2C, TFRC, TRIB3, TSC22D3, TUBE1, TXNIP, TXNRD1, UBC, VEGFA, VLDLR, XBP1, YWHAE, ZFP69B, ZNF419

Column: Table_1.xlsx-1_info_marker-Unnamed_2
Caption: the following criteria: driver, suppressor, and marker of ferroptosis. We provided the list in **Supplementary Table S1**  Click here for additional data file
Genes (103): ACSF2, AGPAT3, ALB, ALOX12, ALOX15, ALOX5, ANGPTL7, ARRDC3, ASNS, ATF3, ATF4, ATP5MC3, ATP6V1G2, AURKA, BNIP3, CAPG, CBS, CEBPG, CHAC1, CXCL2, DDIT3, DDIT4, DRD4, DRD5, DUSP1, EIF2AK4, EIF2S1, ELAVL1, FTH1, FTL, GABPB1, GDF15, GPT2, GPX2, GPX4, HAMP, HBA1, HERPUD1, HIC1, HMGB1, HMOX1, HNF4A, HSD17B11, HSPB1, IL33, IL6, IREB2, JDP2, KLHL24, LURAP1L, MAFG, MAP3K5, MAPK14, MT3, NCF2, NFE2L2, NGB, NNMT, NOS2, OXSR1, PCK2, PLIN4, PRDX1, PSAT1, PTGS2, RELA, RGS4, RIPK1, RPL8, RRM2, SELENOS, SESN2, SETD1B, SLC1A4, SLC2A1, SLC2A12, SLC2A14, SLC2A3, SLC2A6, SLC2A8, SLC3A2, SLC40A1, SLC7A11, SLC7A5, SP1, SRXN1, STEAP3, STMN1, TF, TFAP2C, TFRC, TRIB3, TSC22D3, TUBE1, TXNIP, TXNRD1, UBC, VEGFA, VLDLR, XBP1, YWHAE, ZFP69B, ZNF419

Column: Table_1.xlsx-1_info_suppressor-Ferroptosis_related_genes_FRGs_were_identified_with_the_following_criteria_suppressor_of_ferroptosis; Table_1.xlsx-1_info_suppressor-Unnamed_2
Caption: the following criteria: driver, suppressor, and marker of ferroptosis. We provided the list in **Supplementary Table S1**  Click here for additional data file
Genes (61): ACSL3, AIFM2, AKR1C1, AKR1C2, AKR1C3, ATF4, BMAL1, BRD4, CA9, CAV1, CBS, CD44, CDKN1A, CHMP5, CHMP6, CISD1, CISD2, ENPP2, FADS2, FANCD2, FH, FTH1, FTMT, GCH1, GCLC, GPX4, HELLS, HIF1A, HMOX1, HSF1, HSPA5, HSPB1, ISCU, JUN, LAMP2, MT1G, MTOR, MUC1, NF2, NFE2L2, NFS1, NQO1, OTUB1, PLIN2, PML, PRDX6, PROM2, RB1, SCD, SESN2, SLC3A2, SLC40A1, SLC7A11, SQSTM1, SRC, STAT3, TMBIM4, TP53, TP63, VDAC2, ZFP36
